Paper: PMC9849476
Source: Rummagene, which extracts columns of genes from supplementary tables. Genes are given as human symbols even where the study used another organism, and not in the table's order.

Column: 43856_2022_226_MOESM5_ESM.xlsx-Sheet1-Unnamed_10
Caption: both serum T and free T between males and females (rg = 0.08 and 0.0**5**)  Supplementary Data 5
Genes (14): SUGCT, CYP17A1, UGT2B7, GSTM1, UGT1A6, SLCO1B1, HNF1A, JMJD1C, GCKR, UGT1A4, CYP3A7, SHBG, FKBP4, HERC4

Column: 43856_2022_226_MOESM1_ESM.xlsx-T_males_sign_loci_annotated-Gene
Caption: included confirming the reproducibility of the genetic findings from the UK Biobank (N = 408,**1**)  Supplementary Data 1
Genes (142): SKOR2, RXRA, ZNF385B, ZNF316, NF1, NYNRIN, HAUS6, NME9, MAGI2, USP43, MME, SPOCD1, SERPINF2, PTPRJ, GREB1, UBALD1, ZDHHC6, GSTT2B, ZFTRAF1, TRPC7, INSR, CHD7, HGFAC, SERPINA1, CTDSP1, ESR1, OSGIN1, KISS1, ZNF169, ZC3H7A, PKNOX2, CGGBP1, R3HDM2, TCF12, RNF212B, JADE2, PABPC4, DNM3, PALM3, C2orf42, HNF4A, GPR83, ERLIN1, NCOR2, NR2F6, MBNL1, CYP26C1, RORB, DAP, THRB, RAF1, AS3MT, JMJD1C, YAP1, SLC22A3, EGR1, HPN, NR1H4, RIT1, ARAP1, ZDHHC18, PLCG1, ARHGAP10, AKR1C4, CUX2, SOX6, TFEB, NFIA, SUGCT, KRAS, RIMBP2, SRCAP, SLCO1B1, TUT7, ADH5, NAB1, PIN4, ZBTB10, NUF2, HERC4, BBX, LEPR, DRG2, CDK6, MACO1, CHEK2, WARS1, THOP1, ARL15, SEC23IP, CCDC73, RGS6, TGDS, UGT1A6, IRF2BP1, NBDY, BANP, SKAP1, GCKR, TFAP2E, TMEM176B, DGKB, ARHGAP6, SFTA2, INS-IGF2, DIP2B, TNKS2, CCND2, SHBG, CYP19A1, FKBP4, BCORL1, ZBTB42, HSD17B13, RNF215, AMPD3, FOXN3, SOS2, BCL2, EML4, ADAR, ACHE, L3MBTL3, JPT2, FAM47E, BAIAP2L1, HNF1A, MAPT, FCGRT, TP53INP2, SLC20A2, SYTL4, GFI1, MAU2, OVOL1, UNC13D, JHY, ORM1, GPR139, GLIS3, PNPLA3, JAZF1

Column: 43856_2022_226_MOESM1_ESM.xlsx-T_males_sign_loci_annotated-SYMBOL
Caption: included confirming the reproducibility of the genetic findings from the UK Biobank (N = 408,**1**)  Supplementary Data 1
Genes (141): INS-IGF2, CCDC73, SRCAP, HNF1A, SLC20A2, ERLIN1, KISS1, SKAP1, PNPLA3, NCOR2, ADAR, MAPT, PKNOX2, SEC23IP, CGGBP1, RORB, GSTT2B, FCGRT, BANP, GPR139, EGR1, ZNF316, NF1, MME, TGDS, UBALD1, CYP26C1, RNF212B, RIMBP2, JAZF1, TCF12, ZNHIT3, TRPC7, PTPRJ, PIN4, GLIS3, HSD17B13, EML4, SUGCT, RXRA, BAIAP2L1, NFIA, IRF2BP1, USP43, HNF4A, ZBTB42, ORM1, DIP2B, UNC13D, SOS2, LEPR, ZBTB10, AMPD3, CCND2, FKBP4, GFI1, ESR1, CUX2, SPOCD1, DAP, WARS1, HPN, CTDSP1, KRAS, SFTA2, AS3MT, ZC3H7A, RGS6, HERC4, THOP1, SLCO1B1, SLC22A3, JADE2, ZDHHC18, ZDHHC6, TUT7, DNM3, FOXN3, R3HDM2, ZNF169, JMJD1C, RAF1, CYP19A1, TFAP2E, NR2F6, NAB1, ARHGAP10, AKR1C4, HGFAC, PALM3, ARL15, BBX, UGT1A6, SYTL4, PLCG1, ARAP1, NYNRIN, CHEK2, ZFTRAF1, ZNF385B, HAUS6, SHBG, NR1H4, TMEM176B, DRG2, THRB, PABPC4, FAM47E, SERPINA1, YAP1, C2orf42, BCL2, TNKS2, NUF2, BCORL1, INSR, SERPINF2, MAGI2, OVOL1, MBNL1, L3MBTL3, RNF215, ADH5, OSGIN1, MAU2, CDK6, GCKR, MACO1, TP53INP2, ARHGAP6, CHD7, TFEB, GREB1, SOX6, DGKB, NME9, JHY, ACHE, RIT1, SKOR2, GPR83

Column: 43856_2022_226_MOESM1_ESM.xlsx-T_females_sign_loci_annotated-Gene; 43856_2022_226_MOESM1_ESM.xlsx-T_females_sign_loci_annotated-SYMBOL
Caption: included confirming the reproducibility of the genetic findings from the UK Biobank (N = 408,**1**)  Supplementary Data 1
Genes (69): ATP6V0D1, LEF1, NCOA1, MCM9, HLF, AKR1D1, FGFRL1, CYP3A7, LRP5, SLC67A2, SLCO1B1, SUSD1, CMIP, PER3, LHFPL2, SERPINA1, RGS14, SLC25A37, CAPZA1, KIF11, BORCS7, ZNF785, CEP112, GRAMD1B, ARHGAP26, ABCA8, TYK2, SDC1, ADCY9, CTPS1, SNUPN, THADA, MSH6, SHBG, SLC22A11, TGFB2, RNF19A, URB1, SLC51A, PLAGL1, UGT2B7, IQCN, SLC22A24, MYO16, TET2, IL2RG, RUVBL2, PDE2A, CYP2C8, VEGFC, GTPBP4, ZNF799, ATP2B2, AKR1C2, DCAF12, RFTN2, SOAT1, C2, ADCY6, PPARA, CYP11B1, PDE8A, CYB5A, ZNF275, MBNL1, POR, ARHGEF40, GCKR, SLC16A9

Column: 43856_2022_226_MOESM1_ESM.xlsx-SHBG_males_sign_loci_annotated-Gene; 43856_2022_226_MOESM1_ESM.xlsx-SHBG_males_sign_loci_annotated-SYMBOL
Caption: included confirming the reproducibility of the genetic findings from the UK Biobank (N = 408,**1**)  Supplementary Data 1
Genes (190): GCNT3, CSTPP1, SOS2, MIDN, NIBAN1, NR1H4, GSTA2, GALK1, RNF215, XRN1, ZFYVE21, BCL2, NUDCD2, BCKDK, NYNRIN, BCAS3, CCHCR1, BCORL1, ITFG1, SPDL1, TCEA3, DGKD, EYA2, SMPD3, HAUS6, PHF8, PEPD, PKN3, ERLIN1, PALM3, GSTT2B, NR2F6, MTARC1, HPRT1, WDR81, CDK6, CCT2, AADAT, BANP, MAU2, MAD1L1, ZSCAN25, CNOT4, NDRG4, CHEK2, PLCG1, EML4, TRIP6, ASB9, JADE2, SLCO1B1, CFHR2, SLC20A2, DPM1, YDJC, SV2A, PPARGC1A, HNF4A, MINDY1, NPEPPS, ABCA10, HNF1A, SPMIP2, WARS1, LSM12, CRELD2, C2orf42, LHX3, INS-IGF2, ZNF573, ARHGAP10, CYB5A, GCK, BRI3, RGS6, YAP1, ARHGEF28, IGFBP4, SERPINA1, MLXIPL, CD276, CUX1, HERC4, FKBP4, COBLL1, TRIM2, AKT1, ARID4B, CLEC16A, LIN9, ZFTRAF1, NLRC4, ZMIZ1, CDC16, RMDN3, GCKR, PPP1R16B, CCND2, ARL15, APOH, RREB1, TNKS2, JAZF1, PPARG, IGF2BP2, FRK, USP43, OVOL1, GFI1, TMEM176A, ZGPAT, NFIA, PDGFC, THOC2, THRB, MIDEAS, R3HDM2, TBL1X, DAG1, IGF1, RHOBTB2, JMJD1C, ZWILCH, DRG2, RABEP1, ADAR, CPEB4, SOX6, ADH4, KDF1, AS3MT, ARSL, PXMP4, SERTAD2, CBLB, ZNF827, TRIM5, BCL2L11, ARL6IP5, SSU72, SFMBT1, KLF13, PABPC4, STN1, THOP1, EGR1, SHBG, AKR1C4, CALCRL, ZBTB10, NUBP2, FCGRT, HGFAC, FMO3, EPHA1, RNF212B, CTDSP1, DDX5, ZNF787, OSGIN1, STARD10, FADS2, USP34, INSR, ZBTB16, GLIS3, UBALD1, NADK2, L3MBTL3, TGDS, FGFRL1, CUX2, GSTM1, PNPLA3, RXRA, FAM47E, RPS6KA3, IRF2BP1, RNF213, SLC22A3, AKNA, BMAL1, HPN, ZNF438, EVI2A, GPAM, ACTRT3, SLC12A2, TFEB, TP53BP1

Column: 43856_2022_226_MOESM1_ESM.xlsx-SHBG_fem_sign_loci_annotated-Gene
Caption: included confirming the reproducibility of the genetic findings from the UK Biobank (N = 408,**1**)  Supplementary Data 1
Genes (163): JAZF1, TTC28, UBE2L3, PDE3B, SLC25A47, ARHGAP10, NF1, RGS6, FAM13A, FOXN2, SLCO1A2, USP34, CDKAL1, INSR, EML4, SREBF1, MYOZ2, ARSL, RREB1, ZMIZ1, APOH, SPPL2A, CALCR, NR1H4, TCF7L2, CUX1, HNF4A, RSBN1L, FOXN3, SNX10, PABPC4, KIF9, RMI1, JADE2, RXRA, TRIM5, DMRT2, CFHR2, USP3, ERLIN1, FAM47E, GLIS3, ABO, PPARG, HLX, ARL15, AS3MT, HPN, CYP26A1, ZNF573, MPDU1, NPEPPS, PKN3, INS-IGF2, FCGRT, LCORL, THRB, MGAT1, PEPD, BLTP3A, SERPINA1, SLC25A37, ESR1, SERTAD2, DGKD, MRAS, ZNF652, AKT1, COL4A2, ZNF799, SLC22A3, YAP1, MAD1L1, DPM1, CCDC157, POLR3H, JPT1, FNIP2, ANXA9, DNM3, OVOL1, IGF2BP2, THOP1, OSGIN1, ARID2, CCND2, AQR, DIP2B, NYNRIN, CNOT4, COBLL1, BANP, RNF212B, BAIAP2L1, ATG4C, TLCD2, RSPO3, PRKAG1, LAG3, BCL2, PRKAG3, SOX6, CBLB, HOXC6, HLA-B, EXOSC10, NFIA, RHD, C2orf42, BCORL1, TFEB, FKBP4, SBNO2, TMEM176B, ACTG1, VEGFB, TMEM175, HKDC1, CYP3A7, CMIP, SLC20A2, PLA2G12A, R3HDM2, NISCH, JMJD1C, GSTM1, ZFTRAF1, DNAJB4, DNAH11, CAMK2B, SOS2, ADAR, NAB1, NR2F6, BMF, TXNDC11, CDC42BPA, CPS1, TGDS, AKR1C4, RRN3, SPI1, IRF2BP1, ABCC8, QSER1, CSRNP1, L3MBTL3, ZNF785, LCTL, PNPLA3, NR1D1, HGFAC, DSTYK, GCKR, ARID1A, CUX2, EYA2, BMAL1, EMILIN2, FAF1, NR3C1, PXMP4, MYRF

Column: 43856_2022_226_MOESM1_ESM.xlsx-SHBG_fem_sign_loci_annotated-SYMBOL
Caption: included confirming the reproducibility of the genetic findings from the UK Biobank (N = 408,**1**)  Supplementary Data 1
Genes (164): SLC25A47, JMJD1C, TLCD2, GCKR, TRIM5, GSTM1, PNPLA3, ZNF785, SERTAD2, CCDC157, DNM3, RREB1, TCF7L2, DMRT2, EMILIN2, CFHR2, CAMK2B, AQR, NISCH, PXMP4, USP3, ANXA9, DNAH11, LAG3, CALCR, HLX, THOP1, NR1D1, BMAL1, ESR1, SLC20A2, PLA2G12A, SLC22A3, HLA-B, NYNRIN, IRF2BP1, MRAS, AS3MT, PEPD, IGF2BP2, BLTP3A, NR3C1, RMI1, RFLNA, RRN3, INSR, CCND2, CSRNP1, PKN3, BMF, SLCO1A2, CUX1, MYRF, EYA2, CDC42BPA, CDKAL1, SERPINA1, OVOL1, COBLL1, LCORL, RNF212B, MPDU1, HOXC6, DSTYK, RHD, NF1, PPARG, QSER1, ZNF573, LCTL, TMEM175, YAP1, ZNF799, FOXN2, HPN, ATG4C, BANP, ZFTRAF1, JAZF1, C2orf42, ARSL, DNAJB4, CBLB, FAM13A, INS-IGF2, VEGFB, CMIP, FKBP4, ABO, FAF1, EML4, TTC28, NR1H4, PRKAG1, AKT1, SPPL2A, OSGIN1, PRKAG3, SPI1, R3HDM2, TMEM176B, HGFAC, UBE2L3, SBNO2, ABCC8, ZMIZ1, POLR3H, ACTG1, ZNF652, CPS1, HNF4A, SLC25A37, NR2F6, ERLIN1, MGAT1, SOS2, FAM47E, MYOZ2, FOXN3, PDE3B, AKR1C4, ADAR, ARID2, DGKD, RSPO3, CNOT4, BCL2, SREBF1, L3MBTL3, TGDS, CUX2, EXOSC10, FCGRT, ARHGAP10, BAIAP2L1, ARL15, ARID1A, JADE2, FNIP2, RXRA, KIF9, NAB1, HKDC1, SOX6, TXNDC11, JPT1, USP34, GLIS3, APOH, TFEB, THRB, SNX10, RSBN1L, DIP2B, PABPC4, NFIA, MAD1L1, CYP3A7, NPEPPS, BCORL1, CYP26A1, COL4A2, DPM1, RGS6

Column: 43856_2022_226_MOESM1_ESM.xlsx-FAI_males_sign_loci_annotated-Gene
Caption: included confirming the reproducibility of the genetic findings from the UK Biobank (N = 408,**1**)  Supplementary Data 1
Genes (102): KCNIP4, DNMBP, STRC, JHY, HNF4A, IRF2BP1, SLCO1B1, CACNA1D, NR0B1, PNPLA3, DRG2, SERPINA1, CHD7, CUX1, BMAL1, USP35, DOCK5, CACNA1B, HNRNPK, ARHGAP10, MAGI2, SERTAD2, GPR50, IFNW1, FCGRT, ZNF385B, KIF18A, TCF12, DEMA1, UFSP1, CHEK2, FKBP4, RIMBP2, SLC22A3, DGKB, GPR139, MIDN, OSGIN1, CUX2, SMPD3, PPARG, PKNOX2, QSOX2, SULT2A1, GCKR, CCND2, BRD3, UGT1A4, NUPR1, PRMT6, PKN3, LEPR, RORB, HGFAC, RIMS2, MTARC1, SYTL4, ESR1, SIDT2, RREB1, MBNL1, UBE4B, GREB1, GSTM1, ZBTB10, COBLL1, FZD9, AKNA, SKOR2, WBP1L, REEP3, USP43, RNF212B, DDR1, THOP1, NBDY, ILRUN, FOXN3, INSR, APOH, GPR83, MPDU1, CYP7A1, NR2F6, CYP19A1, NYNRIN, MET, TYK2, FAM47E, ARL15, ADH4, KDF1, GLIS3, NR1H4, HPN, TRAIP, TLCD2, BRI3, HNF1A, CAP2, ZMIZ1, ADAR

Column: 43856_2022_226_MOESM1_ESM.xlsx-FAI_males_sign_loci_annotated-SYMBOL
Caption: included confirming the reproducibility of the genetic findings from the UK Biobank (N = 408,**1**)  Supplementary Data 1
Genes (101): CAP2, UFSP1, MET, ADH4, ZBTB10, CHEK2, BRI3, GPR83, MPDU1, HPN, BRD3, UBE4B, SERTAD2, HNRNPK, STRC, AKNA, WBP1L, RIMBP2, ZMIZ1, MAGI2, TCF12, USP43, CACNA1D, QSOX2, ARHGAP10, CUX1, PNPLA3, SIDT2, FKBP4, SYTL4, REEP3, THOP1, DGKB, NR1H4, GSTM1, TRAIP, NR0B1, ESR1, LEPR, HNF4A, DRG2, IFNW1, SULT2A1, APOH, SKOR2, JHY, UGT1A4, DNMBP, OSGIN1, MTARC1, GREB1, CUX2, FZD9, CCND2, GPR139, RORB, FOXN3, CHD7, GCKR, PPARG, IRF2BP1, TLCD2, CACNA1B, TYK2, KCNIP4, NUPR1, NR2F6, RNF212B, CYP19A1, KIF18A, SLCO1B1, INSR, COBLL1, PKNOX2, ADAR, HGFAC, DDR1, SLC22A3, CYP7A1, FCGRT, ZNF385B, PRMT6, BMAL1, HNF1A, NYNRIN, MBNL1, SMPD3, RREB1, SERPINA1, ARL15, KDF1, RIMS2, GLIS3, MIDN, PKN3, ILRUN, DEMA1, FAM47E, USP35, DOCK5, GPR50

Column: 43856_2022_226_MOESM1_ESM.xlsx-FAI_females_sign_loci_annotated-Gene; 43856_2022_226_MOESM1_ESM.xlsx-FAI_females_sign_loci_annotated-SYMBOL
Caption: included confirming the reproducibility of the genetic findings from the UK Biobank (N = 408,**1**)  Supplementary Data 1
Genes (119): TFEB, COL25A1, CUX2, THADA, CPS1, FMO3, COBLL1, COL4A2, FAF1, NR2F6, BCORL1, HNF4A, INSR, PPARG, CYP11B1, UBE2E2, RPS10-NUDT3, PRKCA, THRB, ADCY6, CCDC117, CASC3, SUSD1, ABCA8, NFIA, TET2, CMIP, HPN, GSTM1, SH3GL3, B3GNT2, ZNF704, FNIP2, AKR1D1, LRP5, ADAR, NUP160, OVOL1, ATP2B2, THOP1, PNPLA3, SLC51A, HNF1A, MPDU1, ZHX3, GLIS3, CYP3A7, SLC25A37, JAZF1, SOAT1, GCKR, URB1, AKR1C2, MBNL1, KANSL1, PRKAG3, DLGAP1, TYK2, POR, CYB5A, L3MBTL3, DRC3, EVI5, UGT1A6, SLC16A9, ZNF664, CAPZA1, BCL2, SCGN, RNF212B, SLC22A24, BANP, PDE2A, JMJD1C, SMCHD1, SLC20A2, SETD2, FOXA3, FAM47E, SLC22A11, LHFPL2, PTPRF, SLC34A1, USP48, CYP26A1, PLAGL1, TGFB2, NR3C1, NR1H4, EHMT2, BMAL1, MCM9, BORCS7, SDC1, QNG1, PTPN2, ZNF275, HGFAC, DENND2D, CYP7A1, UNK, NYNRIN, GRAMD1B, HLF, SIN3A, R3HDM2, SLC22A3, PPARA, TCF7L2, ARID1A, SERPINA1, SERTAD2, KPNB1, USP3, CCND2, FKBP4, ARL15, TLCD2, FOXC1

Column: 43856_2022_226_MOESM1_ESM.xlsx-freeT_males_sign_loci_annotated-Gene
Caption: included confirming the reproducibility of the genetic findings from the UK Biobank (N = 408,**1**)  Supplementary Data 1
Genes (72): LINC02210-CRHR1, DOCK5, NBDY, ESR1, GSS, MBNL1, SULT2A1, ZNF385B, GPR139, KIF18A, TCF12, FOXN3, DNM3, FBXO38, TRPC7, CACNA1B, MLXIPL, GPR83, KCNIP4, SKOR2, AMPD3, CSMD3, KISS1, IFNAR2, NME9, NR0B1, ATXN2L, C14orf39, CACNA1D, DGKB, SUGCT, PMM2, SERPINA1, PLCB1, SEC23IP, MAGI2, UGT1A4, ICE2, SYTL4, RIMBP2, JHY, HS6ST2, GREB1, YY1AP1, ORM1, NUF2, CAP2, CDC37L1, SHROOM4, CYP19A1, SFTA2, MORC2, CYP17A1, SHBG, SPOCD1, BBX, GPR50, KCNS3, SOX1, FKBP4, CHD7, UGT2B7, RTL9, LEPR, CNTFR, PKNOX2, VENTX, RORB, DNMBP, PDE2A, ARHGAP6, IFNW1

Column: 43856_2022_226_MOESM1_ESM.xlsx-freeT_males_sign_loci_annotated-SYMBOL
Caption: included confirming the reproducibility of the genetic findings from the UK Biobank (N = 408,**1**)  Supplementary Data 1
Genes (70): CACNA1D, GPR83, ARHGAP6, GPR139, CAP2, PMM2, TCF12, GREB1, SERPINA1, FOXN3, RTL9, ICE2, JHY, CYP17A1, CSMD3, KCNIP4, HS6ST2, PDE2A, UGT1A4, PLCB1, C14orf39, ZNF385B, MAGI2, CHD7, LEPR, KIF18A, RIMBP2, KISS1, VENTX, KCNS3, NR0B1, CYP19A1, SKOR2, ATXN2L, CNTFR, RORB, IFNW1, CDC37L1, GSS, UGT2B7, YY1AP1, DNMBP, AMPD3, IFNAR2, DNM3, NUF2, PKNOX2, DOCK5, MORC2, SFTA2, SULT2A1, ESR1, SHBG, FBXO38, SHROOM4, SUGCT, SEC23IP, NME9, MBNL1, FKBP4, ORM1, GPR50, BBX, SPOCD1, DGKB, CACNA1B, TRPC7, SYTL4, MLXIPL, SOX1

Column: 43856_2022_226_MOESM1_ESM.xlsx-freeT_fem_sign_loci_annotated-Gene; 43856_2022_226_MOESM1_ESM.xlsx-freeT_fem_sign_loci_annotated-SYMBOL
Caption: included confirming the reproducibility of the genetic findings from the UK Biobank (N = 408,**1**)  Supplementary Data 1
Genes (90): GRAMD1B, OVOL1, NRDC, AKR1D1, HGFAC, THADA, EVI5, LHFPL2, ZBTB10, PDE2A, LEF1, BORCS7, SLCO1B1, CCDC12, MLXIPL, PRKCA, FAF1, UGT1A6, AKR1C2, SLC51A, FOXC1, ZNF275, PTPRF, PPARA, NUP160, POR, SDC1, FKBP4, HNF1A, DLGAP1, NYNRIN, SERTAD2, ABCA8, SLC22A24, GSTM1, PLAGL1, SOAT1, NR2F6, HLF, ADCY6, SLC25A37, TET2, SLC16A9, SLC22A11, PRKAG3, CAPZA1, CYP11B1, TGFB2, MCM9, CASC3, ARID1A, SLC34A1, THRB, CCND2, KPNB1, NR3C1, R3HDM2, HPN, RNF212B, RPS10-NUDT3, THOP1, USP48, GTPBP4, CYB5A, SUSD1, TTC28, SHBG, FOXA3, DCAF12, TYK2, ATP2B2, URB1, CMIP, CYP3A7, ADCY9, COL4A2, SCGN, L3MBTL3, JMJD1C, LRP5, UBE2E2, B3GNT2, CUX2, LHB, FMO3, CYP21A2, SERPINA1, SIN3A, MBNL1, DENND2D
